Paper: PMC10804933 (part 13 of 19)
Source: Rummagene, which extracts columns of genes from supplementary tables. Genes are given as human symbols even where the study used another organism, and not in the table's order.

Column: mmc1.xlsx-Table_S7-Unnamed_62
Genes (815): A2ML1, AARD, ABCA5, ABCC6, ABCD4, ABLIM2, ABO, ABRACL, ACADS, ACD, ACHE, ACSL5, ACSL6, ACTN2, ADAM18, ADAM32, ADAMTS19, ADAP1, ADARB2, ADCK5, ADCY1, ADCY10, ADCY2, ADIPOR1, ADM5, AIRIM, AK7, AKR1D1, AKR1E2, ALDH16A1, ALDH8A1, ALG10, ALS2CL, AMER1, AMH, ANGPT1, ANGPTL1, ANK1, ANKRD24, ANKRD29, ANKRD55, ANKRD7, ANO3, AOC2, APBA3, AQP5, ARFGEF3, ARFRP1, ARHGDIG, ARHGEF16, ARHGEF37, ARHGEF38, ASB6, ASIC3, ASPHD1, ASTN2, ATOSB, ATP12A, ATP1B1, ATP2B3, ATP2B4, ATP6V0A4, ATP8A2, B3GNT4, BBC3, BCAS4, BCO2, BDH2, BDNF, BEGAIN, BMP2, BOLA2, BRI3BP, BTN3A1, C10orf95, C11orf42, C17orf100, C17orf113, C17orf58, C17orf75, C2orf66, C3orf18, C3orf80, C4BPA, C4orf50, C5AR1, C6orf163, C8orf34, C9orf40, CACFD1, CACNA1D, CACNB2, CAMK1G, CAPN1, CAPN12, CAPN3, CARD18, CARMIL2, CATSPERD, CATSPERE, CATSPERQ, CATSPERT, CCDC149, CCDC160, CCDC62, CCDC85A, CCDC88B, CCN5, CCSER1, CD101, CD22, CD8A, CD8B, CDH12, CDH8, CDH9, CDKL2, CEL, CELA2B, CELF4, CELF6, CES4A, CFAP410, CHD5, CHDH, CHRD, CHRM2, CHRM3, CHRNB1, CHST8, CHSY3, CIMAP1B, CLCF1, CLEC2L, CLMN, CLP1, CLUL1, CNBD2, CNGA1, CNGA3, CNKSR1, CNTNAP2, COA6, COA7, COL4A4, COL7A1, COMTD1, CORO2A, COX7A1, CPOX, CPTP, CR1L, CREG2, CRIP3, CRLF2, CRYBG1, CSMD3, CTXN3, CYB561A3, CYP2D6, CYP2E1, CYP4V2, CYP4Z1, DAB2, DAO, DAPL1, DBNDD1, DCHS2, DDX43, DDX47, DEMA1, DEXI, DGCR6, DGKE, DGKK, DGKQ, DGKZ, DIO3, DIRAS2, DMBX1, DMTN, DNAAF8, DNAH14, DNAH3, DNAJA4, DNAJC27, DND1, DOC2B, DSC2, DSCAM, DTX3L, DUSP23, DUSP8, EBF3, ECE2, EGFL6, ELAPOR2, ELAVL4, ELOVL4, ELOVL7, EMB, EMC9, EML5, ENTPD7, ENTREP2, EPHA10, EPHA7, EPHB6, ESRRG, ESYT3, EYA4, F8A1, FA2H, FADS3, FADS6, FAM131C, FAM241A, FAM241B, FASTKD5, FAT1, FBXO2, FBXW10B, FDX2, FDXACB1, FGF14, FGF16, FGF17, FGF22, FGF23, FGL2, FITM2, FLII, FLT3, FLT3LG, FNDC10, FRMPD1, FRRS1L, FRS3, FSTL5, FTCDNL1, FURIN, FZD8, GAB4, GABRA3, GAD2, GAL, GALE, GALNTL6, GARIN5A, GIPC2, GLI4, GLRX5, GLYATL1, GNG8, GOLGA6L4, GOLGA6L7, GOLGA8M, GOLT1A, GOT1, GPN1, GPR139, GPR149, GPR162, GPR22, GPR52, GPR61, GPRASP1, GRB7, GRIK3, GRIK4, GRIN3A, GRK6, GRM3, GRM5, GRM7, GTF2H2C, GUCY1A1, GUCY1A2, GUCY1B1, GUCY2C, GYG2, H3C1, HAS1, HBEGF, HBQ1, HCN3, HEATR3, HES7, HEXIM2, HNF4G, HNRNPA1L2, HOMER2, HOOK1, HS1BP3, HS3ST1, HSBP1L1, HSD17B12, HSD17B13, HTR1E, ICA1, IFIT1, IFRD2, IGFBP3, IGSF22, IKZF5, IL11RA, IL15, IL36R, IMPG1, IMPG2, ING1, INHA, INPP1, INPP4B, INPP5E, INSL6, INSRR, IQCJ-SCHIP1, IRGQ, IRX2, ISOC1, ITGA3, ITGBL1, JAKMIP3, KAT14, KAZN, KBTBD3, KCNE1, KCNH1, KCNH2, KCNIP1, KCNK2, KCNK4, KCNQ3, KCNQ5, KCNT1, KCNV2, KCTD16, KCTD8, KHDRBS2, KIF26A, KIRREL1, KISS1, KLF8, KLHDC1, KLHL1, KLHL26, KLHL41, KLHL5, KLKB1, KY, L3MBTL4, LAMA3, LANCL3, LEFTY1, LETM2, LGI1, LGI2, LGI3, LHX5, LIMS2, LIN28B, LIN7A, LIN7B, LONRF3, LPA, LPCAT4, LRAT, LRATD2, LRFN5, LRRC61, LRRC8B, LRRD1, LRRTM3, LRRTM4, LTB4R, LURAP1, LUZP2, MACIR, MAL2, MALT1, MAN1A2, MANEAL, MAOB, MAP1LC3B2, MAP3K21, MAP3K6, MAP7, MARVELD1, MARVELD3, MATN3, MC1R, MCF2, MCF2L2, MCM2, MCRS1, MCTP2, ME1, MED20, MED29, MEIG1, MEIOC, MEST, METTL24, MINAR1, MIOX, MLANA, MLN, MMEL1, MMP16, MPC1, MPV17L, MPZ, MRM1, MRPL34, MRPL35, MST1, MTHFS, MTRR, MUC4, MXRA5, MYBBP1A, MYBPHL, MYEOV, MYH15, MYL11, MYL7, MYLK3, MYO3B, MYOM1, N4BP3, NALCN, NALF1, NATD1, NCDN, NDUFAF4, NETO2, NFKBIZ, NGF, NIPAL1, NIPAL2, NOXO1, NPFFR2, NPIPA2, NPIPA7, NPM2, NPY1R, NQO1, NR1I3, NR2C2AP, NRAS, NRG4, NRIP2, NRSN1, NTSR2, NUBP2, NUDT15, NUDT2, NXPH4, NYAP2, OCSTAMP, OIT3, OLFM1, OLFM3, OPCML, OPRD1, OPTN, OR2A25, OR2L13, OR2L2, OR2L3, OR6A2, OSBPL10, OSCAR, OTOF, OVCH1, OVGP1, OXA1L, PAK6, PANX2, PANX3, PAPPA, PASK, PATJ, PCDHA4, PCDHGA5, PCGF1, PCP4L1, PCSK1N, PDCD1LG2, PDE6A, PDGFRL, PDZD2, PEX5L, PFKFB2, PFKP, PGBD5, PGRMC1, PHEX, PHF24, PHLDA3, PICK1, PIERCE1, PIGP, PIGZ, PIH1D2, PILRA, PITPNM1, PLA2G4C, PLAC8, PLAC8L1, PLB1, PLCD4, PLCH2, PLCXD3, PLEKHA1, PLEKHA6, PLEKHH1, PLK2, PM20D2, PMEL, PNCK, PNMA5, PNP, PNPLA3, PNPLA4, POC1A, POLR1C, POLR3G, POP5, POTEC, POU3F4, PP2D1, PPFIA2, PRB2, PRELP, PREX2, PRICKLE2, PRKAA2, PRR4, PRRT4, PRUNE2, PRXL2C, PSEN2, PSMC3IP, PSMD6, PTCHD1, PTGFRN, PTP4A3, PTPRK, PTPRN2, PTPRU, RAB27B, RAB33B, RABEP2, RAC3, RAG2, RASGEF1B, RBM11, RBMS3, RBP5, RDH13, RECQL, REM2, RET, RFLNB, RFPL2, RFX8, RGL4, RGS17, RGS8, RIMS2, RIT2, RNASEL, RNF128, RNF175, RNLS, ROBO1, RPP25, RRH, RTCB, RYR2, SACK1H, SAMD11, SAMD5, SASH1, SASH3, SAXO1, SCART1, SCML4, SCN2A, SCN2B, SCN4B, SCN7A, SCN9A, SCTR, SCUBE1, SDHAF1, SEC14L5, SEC16B, SEL1L2, SEMA3A, SEMA3D, SEMA3F, SEMA4G, SEPTIN1, SEPTIN14, SERF1A, SESN2, SEZ6L2, SFTPC, SFTPD, SFXN3, SH2D3A, SHH, SHISA2, SHISAL1, SHISAL2A, SIAH3, SIK1, SKAP2, SLC1A1, SLC22A1, SLC22A4, SLC24A2, SLC24A4, SLC25A12, SLC25A19, SLC26A8, SLC2A11, SLC32A1, SLC33A2, SLC38A7, SLC38A8, SLC41A2, SLC44A5, SLC45A1, SLC45A4, SLC47A2, SLC4A9, SLC51A, SLC52A2, SLC5A2, SLC5A7, SLC5A8, SLC6A17, SLC6A7, SLC7A14, SLC9C2, SLIT1, SLX9, SMIM10L2B, SMIM17, SMKR1, SNAP25, SNAP47, SNTG2, SNX32, SOX14, SPATA6L, SPEG, SPINK2, SPMIP5, SPMIP6, SPRN, SPRYD4, SSTR1, ST6GALNAC4, STAC, STARD10, STEAP2, STEAP3, STKLD1, STRC, STX4, STXBP6, STYK1, SULF1, SUMO3, SUSD5, SV2A, SV2C, SVOP, SYCP3, SYNE1, SYNE4, SYNGR3, SYNPO, SYT10, SYT13, SYT4, TAC1, TADA2B, TAF1A, TARS2, TBL2, TCAP, TCHH, TESMIN, TEX13C, TEX29, TFAP2E, TFB2M, TFEB, TFPT, TGM1, THSD7B, TIGD3, TIMM17B, TIRAP, TLCD3A, TMC5, TMEM129, TMEM132B, TMEM132E, TMEM151A, TMEM163, TMEM186, TMEM200C, TMEM201, TMEM266, TMEM275, TMEM35A, TMEM45B, TMEM74B, TMEM79, TMPRSS12, TMTC1, TMX4, TNFRSF11B, TNFRSF18, TNFRSF25, TNK1, TNNT1, TOMM34, TOX, TPD52L1, TPO, TPPP, TRAPPC14, TRIM3, TRIM68, TRIM72, TRPC7, TRPM2, TRPM6, TRPV2, TSLIG3A, TSPAN2, TTC34, TTC39B, TTLL2, TUFT1, TUNAR, TWIST1, TXNRD3, TYR, TYRO3, USH2A, USP51, UTP3, VAMP3, VPS37C, VSNL1, VSTM2A, VSTM2B, VSTM2L, VSTM5, VWA3B, VWA5A, VWDE, WNT11, WNT4, WNT7A, WNT9A, XDH, XKR9, YIF1B, YIPF1, ZBTB32, ZBTB7C, ZC3H11A, ZFHX3, ZFHX4, ZFP92, ZFR2, ZIM2, ZKSCAN3, ZMAT4, ZNF136, ZNF174, ZNF185, ZNF200, ZNF408, ZNF416, ZNF471, ZNF485, ZNF488, ZNF534, ZNF543, ZNF560, ZNF574, ZNF595, ZNF658, ZNF692, ZNF750, ZNF773, ZNF79, ZNF804B, ZNF808, ZNF853, ZPLD1, ZSCAN1, ZXDA, ZXDB

Column: mmc1.xlsx-Table_S7-Unnamed_63
Genes (870): A2M, ABCA1, ABCB5, ABCC4, ABCD1, ABCG1, ABI3, ABR, ACRBP, ACSL1, ACSM5, ACTA2, ACY3, ADAM28, ADAM9, ADAMTSL2, ADAP2, ADCY7, ADPGK, ADTRP, AFF1, AGMAT, AIFM3, ALDH2, ALDH3B1, ALKBH6, ALOX5, ALOX5AP, ALPK1, ALPK3, AMDHD2, AMIGO2, AMPD3, ANGPTL4, ANXA11, ANXA4, AOAH, AP1B1, APBB1IP, APOBR, APOC1, APOC2, APOE, APOL6, ARHGAP15, ARHGAP22, ARHGAP24, ARHGAP25, ARHGAP27, ARHGAP30, ARHGAP4, ARHGDIB, ARHGEF6, ARL11, ARL5C, ARPC1B, ARRB2, ARRDC2, ARRDC5, ASAH1, ASPDH, ATF5, ATP4A, ATP6V1B2, ATP8B4, AUNIP, B3GNT5, B4GALT1, BATF, BFSP2, BHLHE40, BHLHE41, BIN2, BIRC7, BLNK, BMF, BMP2K, BNC2, BNIPL, BOLA1, BORCS6, BST2, BTBD19, BTG2, C10orf95, C14orf119, C16orf86, C16orf89, C19orf38, C1QA, C1QB, C1QC, C2CD2L, C3, C3AR1, C3orf22, C3orf49, C3orf80, C5AR1, C5orf58, C6orf163, CABLES1, CALHM2, CAPG, CAPZB, CARD11, CASP1, CASP4, CASS4, CBX8, CBY3, CCDC200, CCDC78, CCDC88B, CCL3, CCL4, CCL4L2, CCR1, CCR6, CD14, CD163, CD226, CD28, CD300A, CD300C, CD300LF, CD33, CD36, CD37, CD4, CD40, CD53, CD68, CD74, CD83, CD84, CD86, CD8B, CDH23, CDKN1A, CDKN2B, CDKN2C, CEBPA, CEBPB, CEBPD, CFAP157, CH25H, CHCT1, CHI3L1, CHIT1, CHRNA3, CIDEB, CIITA, CIMAP1B, CLDN7, CLEC19A, CLEC7A, CMKLR1, CMTM7, CNGA1, CNTD1, COL8A2, CORO1B, COX7A1, CP, CPA6, CPED1, CPM, CPQ, CPVL, CRACDL, CREBL2, CREG1, CREM, CRHBP, CRYBB1, CSF1, CSF1R, CSF2RA, CSF2RB, CSF3R, CSRNP1, CTLA4, CTSB, CTSC, CTSD, CTSL, CTSS, CTSZ, CX3CR1, CXCL16, CXCL8, CYBA, CYBB, CYFIP1, CYP2C18, CYP2C8, CYP2S1, CYTH4, CYTIP, DAB2, DAGLB, DAPP1, DAZAP2, DDX60L, DENND1C, DENND2D, DENND3, DEPDC7, DEPTOR, DHRS3, DHRS9, DLEU7, DMRTC1B, DNAH1, DNAJB13, DNAJC5G, DNASE1L1, DNASE2, DOCK2, DOCK4, DOCK8, DOK3, DPEP2, DPP4, DPT, DUSP28, DUSP7, EBI3, EDEM2, EHD4, EIF4EBP3, ELF1, ELF4, ELL, ELL2, ENPP2, ENTPD1, EPSTI1, ERAP1, ERMAP, ETV6, EVI2A, EXOC3L1, FAM217A, FAM78A, FAM89A, FCER1G, FCGBP, FCGR1A, FCGR2A, FCGR3A, FCGRT, FCMR, FERMT3, FGD2, FGF19, FGL1, FHAD1, FHOD1, FICD, FIGLA, FLI1, FMN1, FMNL1, FMNL3, FMO4, FNIP2, FOLR2, FOS, FOXO1, FPR1, FRK, FRRS1, FTL, FYB1, GAA, GAB3, GADD45B, GALNT6, GARIN1A, GASK1B, GC, GCLC, GCNT7, GDF10, GEMIN7, GHDC, GHRL, GIMAP5, GIMAP6, GIMAP7, GJA9, GLA, GLDN, GLIPR1, GLP1R, GLUL, GNB4, GNG7, GPBAR1, GPNMB, GPR160, GPR183, GPR34, GPR65, GRAP, GRM6, GRN, GSDMD, GSTO1, GUCA1C, GYPC, H1-1, H2AC11, H2AC13, H2AC17, H2AC6, H2AC7, H2AC8, H2BC11, H2BC12, H2BC15, H3C12, H3C7, H4C11, H4C4, H4C5, H4C8, HAL, HAVCR1, HAVCR2, HCAR2, HCK, HCLS1, HERC6, HGF, HHEX, HIF1A, HK2, HMG20B, HMOX1, HOXA3, HOXD3, HPGDS, HPS1, HPSE, HRH1, HS3ST1, HSD17B14, HTATIP2, HTRA1, IFI16, IFI30, IFITM2, IFNGR1, IGF1, IGSF6, IKZF1, IL10RA, IL13RA1, IL17RA, IL18, IL27RA, IL2RB, IL4R, IL6R, IL6ST, IL7R, INAFM2, INKA1, INPP5D, IPCEF1, IRAG2, IRAK2, IRAK4, IRF8, ISCA2, ITGAM, ITGAX, ITGB2, ITGB5, ITPKB, ITPR2, ITPRIPL2, JAK3, KCNAB2, KCNE3, KCNJ10, KCNJ5, KCNK13, KCNK5, KCNK6, KCNMB1, KCNQ1, KCTD7, KLF16, KLF2, KLHL6, KLKB1, LAPTM5, LAT2, LCP1, LCP2, LENG1, LGALS3, LGMN, LHFPL2, LILRA1, LILRA4, LILRA6, LILRB2, LILRB4, LILRB5, LIMS1, LIMS4, LITAF, LMCD1, LPAR5, LPAR6, LRMDA, LRRC25, LRRC39, LRRC8C, LRRK1, LSP1, LTBP2, LTBR, LTC4S, LY86, LY96, LYL1, LYN, LYSET, MAF, MAFB, MAFF, MAGEA10, MANBA, MAP3K5, MAP3K8, MAPKAPK3, MAS1, MATN4, MBLAC1, MBOAT1, MBP, MCM5, MEF2C, MEFV, MEIKIN, MEPE, MERTK, MFSD1, MGST2, MICOS10, MILR1, MIOS, MITF, MKNK1, MLKL, MMP14, MMRN1, MNDA, MOB3C, MORC1, MPP1, MR1, MRC1, MS4A14, MS4A6A, MS4A7, MTHFD2, MUSK, MVK, MX1, MYLIP, MYO18A, MYO1E, MYO1F, MYOZ2, NAA20, NAAA, NABP1, NAGA, NCEH1, NCF1, NCF2, NCF4, NCKAP1L, NFAM1, NFATC1, NFATC2, NFE2L2, NFKBID, NIBAN3, NINJ1, NKAPL, NLRC4, NLRC5, NLRP1, NLRP4, NMRK1, NPC1, NPIPB11, NPL, NRROS, NUDT8, NUPR1, OCEL1, OLFML3, OLIG3, OLR1, OR2L13, OR3A2, OSGIN2, OSTF1, OTUD1, OTULINL, P2RX4, P2RX7, P2RY12, P2RY13, P2RY8, P3H2, P4HA1, PADI2, PALD1, PAPOLB, PAQR3, PAQR5, PARVG, PATL1, PCED1B, PCIF1, PDCD1, PDCD1LG2, PDGFRL, PDK4, PEAK3, PELI1, PEX19, PHF13, PI4K2A, PIEZO1, PIGA, PIK3AP1, PIK3CG, PIK3IP1, PIK3R5, PIK3R6, PIWIL1, PKD2L1, PLA2G4A, PLA2G7, PLAAT3, PLAC8, PLAU, PLCD4, PLCG2, PLD1, PLD4, PLEK, PLEKHA2, PLEKHF2, PLIN2, PLSCR1, PLVAP, PLXDC2, PLXND1, PPARD, PPARG, PPARGC1B, PPM1M, PPP1R3B, PPP1R3C, PPTC7, PRCD, PRDM1, PRDM6, PRKAG3, PROCR, PRRG4, PRXL2C, PSAP, PTAFR, PTCRA, PTGER4, PTPN22, PTPN6, PTPRC, RAB11FIP1, RAB20, RAB29, RAB31, RAB32, RAB37, RAB3IL1, RAB42, RAB7B, RABEP1, RAC2, RAP1A, RAP2B, RASA4B, RASAL3, RASL10A, RASSF10, RASSF3, RASSF5, RAX, RBM47, RCN3, RCSD1, REEP4, REL, RENBP, RGL1, RGL3, RGS1, RGS10, RGS18, RGS2, RHBDF2, RHOB, RHOH, RILPL2, RIN3, RIPK3, RNASE1, RNASE6, RNASET2, RNF13, RNF144B, RNF166, RPH3AL, RPS6KA1, RREB1, RTTN, RUBCNL, RUNX1, RUNX2, RXRA, RYR1, S100A11, S100Z, SALL1, SAMD9L, SAMHD1, SAMSN1, SARDH, SASH3, SAT1, SCAMP2, SCARF1, SCIN, SCN1B, SDSL, SELENBP1, SELPLG, SEPSECS, SERPINB9, SERPINF1, SESN2, SFMBT2, SGSH, SH2B3, SH2D4A, SH3BP1, SH3TC1, SHISAL2A, SHMT1, SIDT2, SIGLEC10, SIGLEC5, SIGLEC7, SIGLEC8, SIGLEC9, SIPA1, SIRPA, SIRPB1, SIRPB2, SKAP2, SLC11A1, SLC15A3, SLC16A3, SLC18B1, SLC24A1, SLC25A35, SLC29A1, SLC29A3, SLC2A5, SLC2A8, SLC2A9, SLC30A1, SLC35D2, SLC36A1, SLC37A2, SLC38A4, SLC43A2, SLC47A1, SLC60A1, SLC67A1, SLC7A10, SLC7A7, SLC7A8, SLC9A9, SLCO2B1, SLFN12, SMAP2, SMC1B, SMIM35, SMIM45, SMS, SOAT1, SOCS6, SORBS3, SORL1, SOSTDC1, SOWAHD, SP100, SP140, SP140L, SPHK1, SPI1, SPNS3, SPP1, SPSB2, SPTBN5, SPTLC3, SQOR, SREBF1, SRGN, SRPX2, ST14, ST6GAL1, STAB1, STAT5A, STAT6, STEAP1, STEAP1B, STK10, STK26, STX7, STXBP2, SUCNR1, SULT1C2, SWAP70, SYK, SYNGR2, SYTL3, TAFA4, TAGAP, TAL1, TAMALIN, TANGO2, TAS2R30, TASL, TBC1D12, TBC1D22A, TBXAS1, TDRD10, TDRD9, TEC, TEKT5, TEKTIP1, TEX14, TFCP2L1, TFE3, TFEB, TFEC, TGFA, TGFB1, TGFBR2, THEMIS2, TICAM1, TIGAR, TIMP2, TIPARP, TJP3, TLR1, TLR10, TLR3, TLR4, TLR5, TLR6, TLR7, TM2D2, TM6SF1, TMBIM1, TMC6, TMC8, TMCO4, TMEM106A, TMEM119, TMEM140, TMEM144, TMEM150B, TMEM154, TMEM156, TMEM220, TMEM273, TMEM40, TMEM51, TMEM52B, TMIGD3, TNFAIP2, TNFRSF10B, TNFRSF10D, TNFRSF14, TNFRSF1B, TNFSF13B, TNFSF18, TOE1, TOM1, TP53INP1, TPP1, TRAF3IP3, TRDN, TREM2, TREML1, TRIB1, TRIM21, TRIM38, TRIM50, TRIM56, TRIM6, TRIM62, TRPM2, TRPV2, TRPV4, TRPV5, TSACC, TSPAN10, TSPAN16, TYMP, TYROBP, UAP1L1, UBA7, UCP2, UGCG, UNC93B1, USP2, VAMP8, VAV1, VPS37A, VRK2, VSIG4, VSIR, WAS, WDFY4, WDR5B, WDR91, WIPI1, XBP1, YPEL2, ZC3HAV1, ZFP36, ZFP36L1, ZFP36L2, ZNF182, ZNF217, ZNF385A, ZNF541, ZNF599, ZNF703, ZNF710, ZNF763, ZNF799, ZNF843

Column: mmc1.xlsx-Table_S7-Unnamed_64
Genes (879): AARD, ABCA12, ABHD14B, ACOX2, ACSM3, ACSM5, ACTA2, ACTR3C, ADAMTS17, ADAMTS20, ADAMTS4, ADAMTS8, ADAP1, ADGRA1, ADGRB1, ADGRL3, ADIPOR1, ADO, ADORA1, ADRA1B, ADRA2C, AFAP1L2, AGMO, AKT1S1, ALCAM, ALDH1L1, ALDH4A1, ALDOC, ALG1, ALG3, ALOX12, ALPL, AMOTL2, ANGPTL2, ANKRD20A1, ANKRD34A, ANO3, AP1M2, APBB2, APCDD1, APOBEC2, APOD, APOL2, APOL6, ARC, ARFGAP1, ARHGAP30, ARHGAP42, ARHGEF19, ARHGEF3, ARL2BP, ARL4A, ARMC5, ARNT2, ART3, ASIC4, ASPM, ATAD3A, ATF3, ATG3, ATOH8, ATP10B, ATP13A4, ATP13A5, ATP2C2, B3GNT3, B4GALT4, B4GALT6, BAG1, BAMBI, BARX2, BCAN, BCAS1, BCHE, BCKDK, BCL2L14, BCL6, BEST3, BIRC5, BLM, BMP7, BMP8A, BMPER, BORA, BRINP1, BRINP2, BRINP3, BTLA, C10orf90, C11orf58, C11orf71, C12orf60, C17orf78, C1QA, C1QL1, C1orf122, C1orf21, C1orf94, C2orf72, C2orf80, C2orf92, C6, C6orf120, C6orf52, C8orf89, CA10, CACNB2, CADM2, CALCB, CALCRL, CAMK1G, CAMSAP2, CAPSL, CASK, CASZ1, CCDC102A, CCDC150, CCDC71, CCNJ, CCR6, CD22, CD96, CDC14A, CDCA3, CDCA7L, CDH13, CDH20, CDH5, CDK18, CDKN2C, CDKN3, CDV3, CENPA, CENPE, CENPF, CFAP276, CFAP68, CHAF1B, CHCHD4, CHPF2, CHRM2, CHRM3, CHRNA2, CHST11, CHST3, CHST6, CKAP2L, CKMT2, CLDN11, CMBL, CMTM5, CMTM8, CNBD1, CNBD2, CNGA4, CNKSR3, CNMD, CNN2, CNTN1, CNTN3, CNTNAP5, COA5, COBL, COL11A1, COL16A1, COL20A1, COL9A1, COL9A3, COQ5, CPAP, CPB1, CPM, CRB1, CREB3, CREB5, CRYGD, CSGALNACT1, CSMD1, CSPG5, CTHRC1, CTU2, CTXND1, CYP26A1, CYP2U1, DACT3, DBF4, DCAF4L2, DEGS2, DGKB, DGKG, DHRS13, DIRAS3, DISC1, DLL1, DLL3, DMRT2, DNAH1, DNAH11, DNAH2, DNAJB11, DNAJB9, DOCK10, DOK1, DPP6, DPP7, DR1, DSEL, DSP, DTX2, DUSP19, E2F2, ECT2, EFHB, EFNA4, EID3, EIF6, ELFN2, ELOF1, EME1, ENOSF1, ENPP1, ENPP2, ENPP6, EPB41L2, EPCIP, EPN2, EPOR, EPS8L2, EQTN, ERBB3, ERCC6L, ERICH5, ESRP1, ETFBKMT, ETNK2, ETV1, ETV2, EVI2A, EXO5, EYA1, F13A1, FA2H, FABP3, FADD, FAH, FAIM, FAM162B, FAM178B, FAM181B, FAM186B, FAM53A, FANCB, FANCD2, FANCD2OS, FARP2, FBN2, FBXO24, FBXO4, FBXO46, FBXO5, FERMT1, FERMT3, FGF12, FGF2, FGF23, FHIT, FIBCD1, FIBIN, FICD, FIP1L1, FLACC1, FN3K, FOXJ1, FRMD6, FSBP, FSD2, FSTL3, FXYD1, FYCO1, FZD9, GABRA3, GAL3ST1, GALNT13, GALR1, GATM, GCHFR, GDPGP1, GEN1, GHR, GLCCI1, GLIPR1L2, GLMP, GLRA3, GLTPD2, GMPPA, GOLGA6L10, GPATCH3, GPC6, GPD1L, GPR17, GPR171, GPR19, GPR22, GPR37L1, GPSM2, GRAMD1C, GRAMD2A, GRHPR, GRID1, GRIK3, GSTM4, GTPBP6, H2AC12, H3C2, H3C4, HAPLN1, HCLS1, HDAC11, HEPACAM, HES5, HEXIM1, HGF, HGH1, HIGD1A, HIP1, HMBS, HMGA2, HMSD, HMX1, HRK, HROB, HS6ST2, HTR1B, HUS1, IER5L, IGFBP4, IGIP, IGSF11, IGSF5, IGSF9B, IHO1, IKZF2, IL1RAP, IL1RAPL1, IL20RB, IL27RA, INAVA, INKA1, INTS13, INTS5, IQCM, IQGAP3, IRX1, IRX2, ISOC2, ITGAV, ITGB4, ITGB8, ITM2C, ITPKA, ITPR2, ITPRID1, IVD, JAML, JDP2, KANK1, KAT2B, KCNA2, KCNC4, KCND2, KCND3, KCNE5, KCNIP1, KCNIP3, KCNJ10, KCNJ11, KCNJ12, KCNJ16, KCNJ4, KCNMB2, KCNS3, KDM8, KHDRBS3, KICS2, KIF13A, KIF4A, KIFC3, KIZ, KLF15, KLHL34, KLRC2, KLRC3, KLRC4, KLRK1, KMT5A, KNL1, KPNA2, KTI12, LACTB2, LAMC2, LAMP5, LDB3, LGR5, LHFPL3, LIMA1, LIN37, LINGO3, LIPH, LIPT1, LIX1, LMF1, LPAR4, LRP1B, LRP6, LRRC45, LRRC4C, LRRK2, LRRTM3, LSAMP, LSP1, LTB4R, LTBP2, LURAP1, LUZP2, LYZ, MAGEL2, MALRD1, MAML2, MAMLD1, MAOB, MAP1LC3B2, MAP3K1, MAP4K5, MATN2, MBLAC1, MBP, MC1R, MCAM, MCM8, MDGA2, MED12L, MEGF11, METTL13, METTL4, MINDY1, MIS18BP1, MLPH, MMP16, MMP17, MMP2, MPZ, MPZL1, MROH9, MRPL17, MRPL54, MRPS12, MRPS2, MT1E, MTFP1, MTSS2, MTX1, MUC15, MXD3, MYBL1, MYBL2, MYBPH, MYH14, MYO18B, MYRF, MYT1, NAALAD2, NALCN, NCALD, NEDD4, NEIL3, NEMP1, NEMP2, NETO1, NFKB2, NFKBIE, NICN1, NID2, NIM1K, NKAIN4, NKD1, NKX2-1, NKX2-2, NLGN1, NLGN4X, NMU, NOVA1, NPY, NR0B1, NR3C1, NRIP3, NT5E, NTM, NTN1, NUDT16, NUDT6, NUDT7, NWD2, NXPH1, OAS3, OGN, OLIG1, OLIG2, OMA1, OPCML, OR2M4, OSBPL7, OXSM, P2RX7, P2RY6, PAFAH2, PARPBP, PATE2, PBK, PCDH11X, PCDH11Y, PCDH15, PCDH7, PCDH9, PCDHA2, PCDHA4, PCDHB13, PCDHB5, PCDHB7, PCDHGA8, PCDHGB7, PCSK1, PCTP, PCYOX1L, PCYT2, PDC, PDE4A, PDE4B, PDE6D, PDE7B, PDGFA, PDGFRA, PDXP, PEAK1, PEX16, PGAM2, PHACTR3, PHLDA3, PHLDB1, PHLPP1, PID1, PIEZO1, PIF1, PIH1D2, PKMYT1, PKP4, PLAAT1, PLAT, PLD1, PLEKHA4, PLEKHB1, PLEKHH1, PLEKHH2, PLIN1, PLIN3, PLK1, PLLP, PLPP4, PLPPR1, PLPPR5, PMFBP1, PMP2, POC1A, PODN, POLD4, POLQ, POLR2F, PON2, POU2AF2, POU3F1, PPIH, PPP1R16B, PPP2R2B, PPP2R3B, PRELID3B, PRKCQ, PRKG2, PRLHR, PROM1, PRPH, PRR11, PRR14, PRR5L, PRSS48, PTGDS, PTPRE, PTPRT, PTPRU, PTPRZ1, PTRHD1, PTTG1, PUS1, PWWP2B, PYGL, PZP, QKI, RAB27B, RAB31, RAB35, RAB38, RAB43, RAB7B, RALB, RAMP1, RAPGEF4, RARG, RASD2, RASL10B, RASSF10, RBBP7, RBM22, RBP5, RCN1, REC114, REDIC1, REP15, RET, REV3L, RFT1, RFX8, RGPD2, RGR, RGS16, RHBDF1, RHBDL3, RHCG, RIOX2, RIPPLY2, RIPPLY3, RIT2, RND2, RNF125, RNF144A, RNF2, RNF26, RPA4, RPGRIP1, RPRM, RRP8, RTKN, RTL1, RTL8B, RUMY1, RWDD2A, S100B, SACK1D, SALL2, SALL3, SAMD4A, SAP25, SAPCD2, SATB1, SCD5, SCFD2, SCML4, SCN1A, SCPEP1, SCRG1, SCRN1, SCUBE2, SDF2L1, SEC14L4, SEMA5A, SEPTIN8, SERPINE2, SERTAD2, SGCA, SGCD, SGCZ, SGK1, SGO2, SH2D4A, SH3BGR, SH3D19, SHC3, SHISA4, SHISA7, SHROOM4, SIGLEC10, SIRT2, SKA1, SLC10A2, SLC14A2, SLC1A1, SLC22A3, SLC24A5, SLC25A18, SLC25A35, SLC2A13, SLC35D2, SLC38A3, SLC44A1, SLC5A9, SLC60A2, SLC6A18, SLFNL1, SLITRK2, SMAGP, SMIM10L1, SMIM18, SMKR1, SMOX, SMPD1, SNTG1, SNURF, SNX22, SNX7, SORCS3, SOX10, SOX13, SOX5, SOX6, SOX8, SP140L, SPACDR, SPAG6, SPATA12, SPATA6, SPDYA, SPINK13, SPINK9, SPRED1, SPRY4, SRF, SRRD, SST, ST3GAL6, STAB2, STAC2, STARD8, STK11, STK32A, STK32B, STOML2, STRIP2, STX19, SULF2, SUSD4, SYCP2, SYDE1, SYT10, SYT17, SYTL5, TACC2, TAFA1, TAOK3, TAS2R31, TCF7L2, TEAD3, TEKT5, TENM1, TEX11, TEX264, TEX29, TF, TFAP4, TFEB, TFF3, TGFA, THAP10, THBS2, THEM6, THG1L, THNSL1, TIGD3, TIGD4, TIMCC, TIMP4, TJAP1, TKFC, TMEM106A, TMEM121, TMEM126B, TMEM132E, TMEM163, TMEM256, TMEM271, TMEM272, TMEM45A, TMEM60, TMEM71, TMOD1, TMPRSS9, TNFRSF10B, TNK1, TNK2, TNNI3, TNNT1, TNR, TNS3, TP53INP1, TRAF1, TRAF4, TRAIP, TRAPPC13, TRIM25, TRIM6, TRIM61, TRNP1, TROAP, TRPC4, TSEN15, TSHZ2, TSPAN12, TSPAN6, TST, TYMS, TYRO3, UBA7, UBALD1, UBE2C, UBE2L5, UBTD1, UCN, UGDH, UGT2B7, UGT8, ULBP3, UQCC3, UST, VAX2, VEGFA, VMAC, VSTM2B, VSX1, VXN, WDR77, WDR88, WEE1, WFDC3, WIPF1, WSCD1, XAB2, XYLT1, ZBED6, ZBTB14, ZBTB24, ZBTB3, ZBTB7B, ZCCHC24, ZFP36L2, ZFY, ZKSCAN2, ZMAT3, ZMAT5, ZNF157, ZNF182, ZNF221, ZNF257, ZNF267, ZNF276, ZNF281, ZNF365, ZNF385A, ZNF396, ZNF404, ZNF416, ZNF440, ZNF468, ZNF469, ZNF470, ZNF560, ZNF600, ZNF614, ZNF629, ZNF649, ZNF665, ZNF761, ZNF79, ZXDA

Column: mmc1.xlsx-Table_S7-Unnamed_65
Genes (1139): ABAT, ABCA8, ABCB11, ABCD2, ABHD17C, ABRAXAS1, ACACB, ACADL, ACAP1, ACBD4, ACOT11, ACP6, ACSBG1, ACSM3, ACSS3, ACTN2, ADAM33, ADAMTS12, ADAMTS2, ADAMTS3, ADAMTS6, ADAMTSL1, ADCY2, ADCY8, ADCYAP1R1, ADD3, ADGB, ADGRA3, ADGRG1, ADGRG3, ADGRV1, ADH6, ADHFE1, ADIRF, AEBP1, AFF3, AFG1L, AGBL2, AGBL4, AGTR1, AHNAK, AK4, AK7, AK8, AKAP14, AKNAD1, ALDH1A1, ALDH1L1, ALKAL1, AMZ1, ANGPT1, ANKFN1, ANKRD35, ANKRD45, ANKS1B, ANOS1, ANXA2, AOX1, APCDD1, APCDD1L, APEH, APLF, APOL2, AQP4, AR, ARAP1, ARAP2, ARHGAP31, ARHGAP5, ARHGEF10, ARHGEF26, ARHGEF28, ARHGEF6, ARMC3, ARMH1, ARNT2, ARSL, ASB18, ASPA, ASS1, ATP10B, ATP1B2, ATP2B4, ATP2C2, ATXN1, AXDND1, AXL, AZU1, B3GALT5, B9D1, BARD1, BBOF1, BBOX1, BCAN, BCL2, BDH2, BICC1, BMP1, BMP7, BMPR1B, BOC, BRINP3, BTBD17, BTC, BTN2A2, BTN3A2, BTN3A3, C10orf143, C12orf42, C16orf46, C16orf86, C17orf113, C19orf18, C1QL4, C1orf162, C1orf198, C1orf94, C2orf72, C2orf81, C5, C6orf118, C6orf120, C7orf57, C8orf58, CA1, CA12, CA13, CABCOCO1, CACHD1, CACNB2, CACTIN, CALCRL, CAMK2G, CAPS, CAPS2, CAPSL, CARMIL1, CAST, CATIP, CATSPERB, CATSPERE, CBR1, CCDC102A, CCDC102B, CCDC121, CCDC13, CCDC146, CCDC157, CCDC159, CCDC160, CCDC170, CCDC175, CCDC180, CCDC191, CCDC198, CCDC30, CCDC39, CCDC40, CCDC74B, CCDC80, CCDC81, CCDC88C, CD109, CD36, CD38, CD44, CD72, CD82, CD96, CD99, CDC14A, CDC6, CDCA7L, CDH15, CDH20, CDK2, CDT1, CELSR1, CEMIP, CEP126, CEP19, CEP83, CFAP100, CFAP107, CFAP126, CFAP144, CFAP157, CFAP206, CFAP210, CFAP221, CFAP251, CFAP263, CFAP276, CFAP299, CFAP300, CFAP418, CFAP43, CFAP44, CFAP45, CFAP46, CFAP47, CFAP52, CFAP53, CFAP54, CFAP61, CFAP65, CFAP69, CFAP70, CFAP73, CFAP74, CFAP77, CFAP90, CFAP91, CFAP92, CFAP96, CFAP99, CHD1L, CHDH, CHST3, CHST6, CHST9, CIB1, CIMAP1B, CIMAP3, CIMIP5, CIMIP6, CLBA1, CLHC1, CLMB, CLU, CLXN, CMC4, CNMD, CNN3, COBL, COL16A1, COL22A1, COL27A1, COL4A5, COL8A1, COLEC12, CORT, CP, CPB1, CPT1A, CPXM2, CRB1, CRB2, CREB3L1, CRISPLD1, CSGALNACT1, CST3, CTBS, CTDSP1, CTH, CTNNA3, CTXND1, CUBN, CXXC4, CYB5R5, CYBRD1, CYP26B1, CYP27A1, CYP27C1, CYP3A7, CYREN, DACH2, DAW1, DAZL, DBI, DCDC1, DCDC2, DCLK1, DCLK2, DCP1B, DDAH1, DDR2, DDX43, DDX60, DENND2B, DEUP1, DGCR6, DGKA, DHFR2, DHRS3, DHRS4, DIPK1C, DLEC1, DMRTA1, DNAAF1, DNAAF11, DNAAF3, DNAH11, DNAH12, DNAH5, DNAH6, DNAH7, DNAH9, DNAI1, DNAI2, DNAI3, DNAI4, DNAI7, DNAJB13, DNAJC22, DNAJC28, DNAL1, DNALI1, DNASE2, DNHD1, DOCK10, DOCK5, DOLK, DPM3, DPP7, DPY19L4, DRC1, DRC10, DRC11, DRC3, DRC7, DTHD1, DTNA, DUS2, DYNC2H1, DYNC2LI1, DYNLRB2, DYNLT5, DZIP1L, EAF2, EBNA1BP2, ECM2, ECRG4, EDDM13, EDNRB, EEPD1, EFCAB12, EFCAB6, EFCC1, EFEMP1, EFHB, EFHC1, EFHC2, EFNA1, EGFR, ELMO1, ELN, EN2, ENKUR, ENOSF1, ENPP2, ENTPD7, ENTREP1, EPCIP, EPHB4, EPPK1, ERBB2, ERICH3, ERICH6B, ERMAP, ESPN, ESR1, ETNPPL, EVC, EVC2, EVI5, EYA4, F3, FAH, FAM120C, FAM135B, FAM181B, FAM194C, FAM216B, FAM227A, FAM50B, FAM81B, FAM89A, FANK1, FAT1, FAT3, FBLN5, FBN2, FBP1, FBXL13, FBXW9, FGF10, FGF2, FGFR3, FHAD1, FHIP1A, FIBIN, FKBP10, FLACC1, FLG, FMO3, FMO4, FNDC7, FOXB1, FOXJ1, FPGT, FREM1, FRMPD2, FRY, FSIP1, FSTL1, FUT9, FXYD2, FYCO1, FZD10, FZD3, FZD6, GABBR2, GABRB1, GABRG1, GALM, GALNS, GALNT3, GAN, GAS7, GASK1A, GASK1B, GATM, GBP1, GBX2, GC, GCNT4, GDPD2, GDPGP1, GFAP, GHR, GINS2, GINS3, GJA1, GLDC, GLI1, GLI2, GLI3, GLIPR1L1, GLIPR2, GLIS3, GLUD1, GMPR, GNG12, GOLGA8M, GOLGA8S, GPC4, GPM6A, GPM6B, GPR156, GPR37L1, GPR39, GPSM2, GPX2, GPX8, GRAMD1B, GRAMD2A, GRAMD2B, GREB1L, GRHL1, GRIK1, GSTM2, GSTM4, GSTM5, GSTO2, GUCA1B, GULP1, GYG1, GYG2, H2AC6, HAAO, HAPLN3, HDAC1, HDHD3, HEATR5A, HEBP1, HELB, HEPACAM, HEPN1, HERC6, HES4, HES5, HEY2, HHAT, HHIPL1, HIF3A, HMCN1, HMGCS1, HMGN5, HOATZ, HOGA1, HOMEZ, HOXB3, HOXD3, HS6ST2, HSDL2, HVCN1, HYDIN, ID4, IDH1, IFI44L, IFIH1, IFIT2, IFT122, IFT27, IFT56, IGSF11, IGSF5, IKZF2, IL16, IL17D, IL17RB, IL33, IL5RA, ILDR2, INAFM1, INHBB, INPP5J, INPPL1, INTU, IQCE, IQCH, IQCK, IQGAP2, IQUB, IRAG1, IRF1, IRF7, IRF9, IRX1, IRX2, IRX3, IRX5, ITGA7, ITGB4, ITGB5, ITGB8, ITPKB, ITPR2, IZUMO4, JAG1, JAM2, JHY, JMJD7, KANK2, KAT7, KBTBD12, KCNC4, KCNE5, KCNJ10, KCNJ16, KCNK10, KCNN3, KCNQ4, KIAA1671, KIAA2012, KIF27, KIRREL2, KIRREL3, KISS1, KLHL21, KLHL25, KLHL32, KLHL41, KLRG1, KNDC1, KPTN, KRABD1, KY, LAMA1, LAMA2, LAMA3, LAMA4, LAMA5, LAMP5, LCA5L, LCAT, LECT2, LEFTY1, LEKR1, LFNG, LGALSL, LGR4, LHCGR, LIFR, LIPG, LIPH, LIX1, LMNTD1, LMO3, LMOD1, LNP1, LOX, LPAR1, LPAR4, LPCAT1, LRGUK, LRIG1, LRP10, LRP2, LRP2BP, LRP4, LRRC1, LRRC10B, LRRC17, LRRC19, LRRC23, LRRC43, LRRC9, LRRIQ1, LRRIQ3, LTBP3, LUZP2, LYPD1, MALRD1, MAMDC2, MAOA, MAP3K19, MAP3K8, MAPK10, MAPK15, MAPK8IP1, MASP1, MATN2, MCC, MDFI, MDH1B, MEGF10, MEGF11, MEGF6, MEI4, MEIG1, MEIKIN, MEIOB, MEIS1, MESP1, METTL18, MFAP3L, MFGE8, MGAM, MGST1, MINDY4, MISO1, MKX, MLC1, MLF1, MLIP, MMD2, MNS1, MOB1B, MOCOS, MOK, MORN5, MRAP, MROH7, MROH9, MRPL10, MRPL40, MRPS17, MSI2, MT1E, MTHFD2L, MTMR10, MTMR11, MTNR1B, MTSS2, MTTP, MTX1, MUSK, MXI1, MYBPC1, MYH14, MYO15B, MYOM1, MYORG, NAA11, NAALADL2, NACC2, NADK2, NAF1, NAGPA, NBPF10, NBPF19, NCKAP5, NDRG2, NEDD1, NEDD4, NEK11, NEK3, NEK5, NEK6, NET1, NFKB2, NHERF1, NHSL1, NIBAN1, NIM1K, NKAIN3, NKAIN4, NKD1, NLRC3, NLRX1, NME5, NME9, NMUR1, NOG, NOTCH2, NOXRED1, NPAS3, NPC2, NPFFR1, NPHP1, NPHP3, NPHS1, NPPC, NR1H3, NRARP, NSDHL, NSUN7, NTRK2, NUDT17, NUDT6, NUDT7, NWD1, OAT, ODAD1, ODAD2, ODAD3, ODAD4, OPHN1, ORMDL3, OSCP1, P2RX6, PACRG, PAFAH2, PALLD, PALS1, PAQR6, PARD3B, PARP14, PARP4, PARP9, PAX3, PAX7, PBXIP1, PCDHGC3, PCYT1B, PCYT2, PDCL3, PDE3A, PDE4B, PDGFD, PDLIM3, PDLIM5, PDP2, PDPN, PDZRN4, PEX11A, PGBD4, PGM5, PHGDH, PHKA1, PHKG1, PHYHD1, PHYHIPL, PI15, PIGBOS1, PIGH, PIH1D2, PIK3C2G, PIK3CB, PIPOX, PITPNC1, PKIB, PLAG1, PLCB3, PLCD1, PLCD3, PLCE1, PLCH1, PLCZ1, PLEKHA7, PLEKHG1, PLEKHG4B, PLIN5, PLP1, PLPP3, PLSCR4, PLTP, PMEL, PMP2, PNMA8B, PNP, POLR3H, POLR3K, PON2, POPDC2, POU3F2, POU6F2, PPIC, PPIL6, PPP1R12B, PPP1R1A, PPP1R3F, PPP1R42, PPP2R5A, PRCP, PRDM16, PRDM5, PRDM6, PRICKLE4, PRIMA1, PRMT2IP, PRODH, PRR16, PRR29, PRR5L, PRSS48, PRSS51, PRSS55, PSAT1, PSENEN, PTF1A, PTN, PTPMT1, PTPN13, PTPN14, PTPRQ, PTPRT, PYGL, PYGO2, PYROXD2, PZP, QKI, QPRT, RAB23, RAB36, RAB38, RAMP1, RANBP3L, RARRES2, RASA3, RASGRP1, RASL12, RASSF10, RASSF9, RBAK, RBPMS2, RERGL, REST, RETREG1, RFTN2, RFX2, RFX3, RFX4, RFXANK, RGN, RGS22, RHBDF1, RHCG, RHOJ, RHPN1, RHPN2, RIBC2, RIPOR3, RND1, RNF141, RNF227, RNF43, ROPN1L, RPGR, RPS6KA2, RREB1, RSPH1, RSPH3, RSPH4A, RWDD2A, RWDD2B, S100A13, S100A16, S100B, S1PR1, S1PR3, SALL3, SAMD11, SAMD15, SAMD4A, SAMD9L, SASH1, SAXO4, SC5D, SCARA3, SCN4B, SCTR, SDK2, SDR42E2, SEC14L6, SELENOP, SEMA5B, SENP8, SERPINB1, SERPINE2, SERPINI2, SESN3, SFR1, SFXN5, SGCG, SGK2, SH3BGR, SHISA4, SHLD2, SHOC1, SHQ1, SHROOM3, SIAE, SIPA1L1, SIX5, SLC12A4, SLC13A5, SLC15A2, SLC15A5, SLC17A8, SLC18A3, SLC22A3, SLC25A18, SLC25A48, SLC2A10, SLC2A12, SLC38A3, SLC41A1, SLC4A4, SLC5A9, SLC6A11, SLC6A9, SLC7A2, SLC9C1, SLC9C2, SLCO1A2, SLCO1C1, SLITRK2, SMAD1, SMAD3, SMAD6, SMCO4, SMIM10L1, SMO, SMOC1, SNCAIP, SNTB1, SNX21, SNX31, SNX33, SORCS2, SOX13, SOX2, SOX21, SOX5, SOX6, SOX9, SP110, SPA17, SPACDR, SPAG1, SPAG17, SPAG8, SPARCL1, SPATA13, SPATA17, SPATA24, SPATA6, SPATA6L, SPEF1, SPEF2, SPICE1, SPON1, SPRY2, SPTSSB, SSPN, ST8SIA1, STK3, STK33, STN1, STON1, STON1-GTF2A1L, STON2, STOX1, STPG2, STX17, STXBP3, SUCLG2, SULT1C4, SUMO4, SUOX, SVIP, SWT1, SYCP3, SYDE2, SYT17, SYTL3, TAB2, TAFA1, TANC1, TAOK3, TAS2R4, TC2N, TCF7L1, TCF7L2, TCP10L, TCTN1, TCTN2, TEAD3, TEKT1, TEKT2, TENT5A, TET1, TEX26, TEX9, TFPI, TGFB2, TGFBI, TGIF1, TGIF2, THAP9, THBS2, THNSL2, TIMP4, TMEM164, TMEM170A, TMEM185B, TMEM231, TMEM232, TMEM234, TMEM254, TMEM272, TMEM42, TMEM47, TMEM65, TMEM67, TMPRSS7, TNFRSF11B, TNFRSF19, TNNI3, TNNI3K, TOB2, TOGARAM2, TOR1AIP1, TP53BP2, TPPP3, TRAM2, TRIL, TRIM21, TRIM45, TRIM47, TRIM65, TRIM9, TRIP6, TRMO, TRMT2B, TRMT61A, TRPS1, TSC22D1, TSC22D4, TSHR, TSNAXIP1, TSPAN11, TSPAN12, TSPAN19, TSPAN33, TSSK3, TST, TSTD3P, TTC12, TTC23L, TTC29, TTC31, TTC34, TTC6, TTLL4, TTLL5, TTLL9, TTYH1, TUBB8, UBTD1, UBXN11, ULK4, UNC80, USP18, USP2, UST, VCAM1, VCF2, VEGFA, VEPH1, VGLL3, VIPR2, VN1R1, VWA3A, VWA3B, VWA5B1, WARS2, WDR35, WDR49, WDR64, WDR93, WFDC3, WHRN, WIPF2, WLS, WNT3, WNT5A, WNT5B, WNT9B, WWC1, XPNPEP3, YAP1, ZBBX, ZBED3, ZBTB47, ZBTB7C, ZC2HC1C, ZC3H10, ZDHHC1, ZFP36L1, ZIC3, ZMAT1, ZMAT3, ZMYND10, ZNF19, ZNF214, ZNF404, ZNF442, ZNF487, ZNF503, ZNF584, ZNF599, ZNF619, ZNF621, ZNF837, ZNF879
